Gene lists read by software from the paper's tables and supplementary files (Rummagene). Names were converted to human gene symbols, whatever the organism studied; row order is not kept.

Genes (9): C7, TWF1, C5, C12orf57, C3, C9, C2, C6, C4A
Column: healthcare-09-00794.nxml--Type
Caption: The implication matrix (**Table 3**)  The implication matrix for Pokémon Go users’ experiences in this study (N = 34)A1A2A3A4A5A6C1C2C3C4C5C6C7C8C9C10Total

Paper: PMC8303826
